Paper: PMC13614639
Gene lists read by software from the paper's tables and supplementary files (Rummagene). Names were converted to human gene symbols, whatever the organism studied; row order is not kept.

Column: pntd.0014736.s002.pdf-28-Protocol_Appendix
Genes (8): C5, C4A, C3, C12orf57, C9, C7, C6, C2
